Gene lists read by software from the paper's tables and supplementary files (Rummagene). Names were converted to human gene symbols, whatever the organism studied; row order is not kept.

Genes (1548): P3H1 CACNA2D3 PRKX CDA SMG1 SCFD2 MKS1 LYN ASIC1 E2F4 OSGEP EIF4ENIF1 B3GALNT1 VPS11 BAZ2A CNEP1R1 ANKRD54 PLD1 ABHD11 CCNYL1 ZNF415 RC3H1 ELAVL1 HADHB MGAT5B CASP8 TLE3 MICOS10-NBL1 GET1 SLC75A1 ORC3 TNFRSF25 PPP4R1 BLTP1 CYP27B1 GMIP CZIB UTP25 SPART DISC1 ADCK5 DDX17 MTRR WDR45 PYROXD1 HEMK2 LEF1 TBC1D16 NFIB PRORP VPS25 QRICH2 FAM229B ZGRF1 GLT8D1 TNFAIP2 NME7 RPS7 CNBP TRNT1 ZNF138 PSMA6 FXR1 CATSPER1 DEDD2 ELOC CARS1 ELMO2 TIAM2 TMCC1 TNC CDK13 DPY19L3 HUWE1 MYL12A P2RX4 ABCB9 MOGS SETD2 HERC3 SSBP2 CEP250 P4HTM OCIAD2 CAMK2G ACSF3 DOCK10 DBF4B G3BP2 GORAB NBPF19 TMEM161A TBC1D13 PHF7 C6orf52 MORC3 SLC10A7 ZNF782 RFTN1 CACNA2D4 SPG7 GLI2 MLPH CCDC61 SH3D19 AHI1 FBLN1 RALGDS TMEM267 UBE3A PDLIM7 FAM3A RAB15 PHPT1 BROX EEF2KMT ACOX3 PROCR CRPPA CSNK1A1 MOB1B SKP1 CFAP20DC NCKAP5L HCFC2 CALM3 NFRKB CPEB4 EXOC6B TRAPPC6A GPBP1L1 NAA40 TXNRD1 CADPS2 SPHK1 MARK2 UBL5 MYO9B GANC PRR5L ZNF888 CSF1 RABGAP1 NBPF10 NT5C3A THAP5 PCBP4 C17orf75 ATXN2 CHKB CCDC24 ZNF706 BCL9L STIL DNAJB4 IFT22 DEPDC5 SSBP4 GATD1 ILKAP CACTIN MECR SNRK DHRS1 NEK1 RNF185 SPRED3 PRR11 NCAM1 MAP4K3 EIF4G3 RMND5B METTL5 DENND2B TAF1C ZFP90 SHFL SLC39A11 TMEM175 BTN2A2 FRMD8 SERPINE1 TYMP PPP2R2D FAM227B ESAM NFATC3 CDIPT DPY19L2 GEMIN4 BLOC1S6 SLAMF9 ARFGAP2 NT5C RHBDF2 RBM28 THOC2 ZNG1A CDKN1A GGA1 RSRC2 PDHB APLP1 RHBDD3 SEPTIN10 DDX52 CFAP299 KBTBD3 MPHOSPH8 CD22 BRD9 FAM133B USPL1 PIN1 TBL1XR1 CMC2 NAV2 MOB3A PLEKHG2 INTS6L TMCO4 STYK1 SMIM11 ZNF665 KPNA1 ABCB8 EEF2K TMOD3 FASTK ARRB2 SIPA1L1 NOP56 EMSY MITD1 SP2 LMLN SNX6 ARL1 NIF3L1 FBRSL1 BCL6 RABGGTB TARS3 HEATR6 EML2 RPL37A PTCD2 MKNK1 NHEJ1 PPOX ANXA1 WASHC5 DDR2 TJAP1 WDR19 U2SURP ABCA2 MLH3 VSIG10 LTN1 PIGB GEMIN7 RANBP17 APLF PGF EPG5 RHOC ROBO1 PHYKPL MSANTD2 ATPAF2 ZNF619 PLSCR4 FNIP1 HM13 CEP290 HPS5 HSF4 GORASP1 ZNF226 WASF1 ASCC1 MRS2 COX20 FLT3LG APOL3 MIOX MICAL2 SEPTIN2 FERRY3 DOCK7 SLC25A37 KLHDC1 PHC2 ATPSCKMT DALRD3 TTC12 JADE2 CCDC138 MED15 SIRT2 MRPL52 SGCE AFMID MGAT4B DIP2C DDX19B PMS2 KREMEN1 TENT4B NDUFAF6 DPF1 GBA2 SLC36A4 ERMAP GUK1 N4BP2 LTBP4 TTC38 HELLS DGAT1 TRAPPC2 MAPK8 WASF3 ERI2 STIM2 SSH3 TM7SF3 MBTD1 TCTN1 OPTN FAAP100 LRRC37B ACADVL THEM4 COMMD4 NREP ITGB3BP NICN1 MAX TBC1D22A DGLUCY ALKBH2 KCNQ5 CPEB2 ANAPC1 DONSON XRCC3 PTBP1 CFDP1 SMIM29 TMEM116 FAM114A2 BCLAF3 STAP2 ZEB1 ANKFY1 ATE1 SUGP2 ARHGAP22 TRIQK RNF4 RGP1 DCLRE1B HLCS ACBD4 TUT4 RSRC1 COL16A1 ABHD14B DCAF5 ZHX3 STARD3 GGACT CAMSAP2 DOCK9 DAZAP1 FDXR STAU1 ZNF134 TAOK3 ADAMTS16 MLST8 STAC3 NFU1 C1orf159 XPO6 TMEM156 CTPS1 DUS4L SF1 BCKDHA CRCP ELOVL1 ARHGEF40 BOLA2B MPV17 TRIM3 TPGS2 ARFGAP1 TASOR2 CEP63 REC8 ELFN2 WDPCP SYNJ2BP-COX16 GTPBP2 ZEB2 LRRC49 SEZ6L2 ZFTA SLC25A16 FMO5 POLR1A ABLIM1 EPC1 KBTBD8 UBA3 PI4KA WASHC2A ZNF638 WDR44 VEGFA ANKRD17 THRB DNASE1 IFT122 KIF13A IFRD2 UBA52 ALKBH6 PRUNE1 MINK1 LSM14A CDKL5 ZNF846 PDPK1 SLC35E2B CHD3 GET4 ABLIM3 ST6GALNAC4 SLC39A9 KYAT3 MRPS15 SYNGR2 MFSD12 RESF1 PRELID3A ZNF862 LZTFL1 GINS3 DENND4A RB1CC1 CCDC57 PPP1R12B CCNJ CYREN GIGYF1 COQ3 SLC25A36 FOXJ3 TECR TRPM4 RBMS1 CPNE7 KAT8 ADAMTS10 PPP6R2 ZNF484 SLC38A12 ZC3H14 NADK GRIP1 PLEKHG3 OTUD4 TMEM147 RPS6KA3 CYP2J2 PEX26 SUPT5H EPB41L2 BRD10 ZFYVE16 FBXL5 EME1 JMJD7-PLA2G4B WDR91 MAPK8IP3 SNX19 SANBR SLC25A14 ATP1B3 PLEKHA6 GDNF C2orf76 BEST3 CEP350 TATDN3 RBM25 AIRIM ZNF468 HMG20B C2CD2L RASA3 CASP7 EFEMP2 TGFA TCERG1 LRRFIP1 GPATCH2L GNGT2 INPP5K ENC1 AOPEP AAK1 KAT2B ENSA UBR2 GK5 SMC5 CHD9 PSME3IP1 EME2 CEP83 GAS2L3 KIAA1549L IFT56 ZNF10 TOR2A ZC3H13 TRAPPC13 PPRC1 CEP192 ZNF337 CCSAP PPP4R3B PCGF6 MAPK12 TSPAN14 ITSN2 STXBP2 DUSP22 SAP30BP KIAA0319L ATP6V0D1 PYM1 MTHFD2L NUMA1 ACYP1 ATP11A TFB2M APOL1 SLFN11 KLHDC10 ILDR2 ZNF142 MAPKAP1 CWF19L1 KCNMB4 TSPAN5 CSNK1G1 CRACD FAM107B VPS51 DUS4L-BCAP29 USP48 SMARCD1 PCNX1 HDAC8 DDX59 MAN2C1 EPSTI1 SAMD4B BCKDK RHOQ FAM221A ZKSCAN8 SSBP3 EOLA2 SHANK1 MID2 ZNF708 SRGAP2 NEMF CDC25C OBSL1 DPP7 GABPB1 AMOTL1 RPL23 TNRC18 ACOT8 BCAT1 PLEKHA1 CCDC191 BEND6 CTTN TFDP2 TEDC1 GPRASP3 MEMO1 SNRPN FAHD2A RBM3 PPM1F ZNF493 BIRC6 PRDM5 DNAH11 MICAL3 CNOT10 BABAM2 SLC44A1 DYRK3 AKAP11 SENP8 DFFB CBARP CASP8AP2 DNAAF9 TMEM14B HSD17B1 EXO5 CLCN2 FBL CDK12 TACC2 WDSUB1 HMBS RBMX SMNDC1 RAB4B UQCC1 TMEM44 BORA APRT PSMD6 INTS13 TRMT13 ANKRD9 SIGLEC15 GGA3 RIMS1 MED13L CCDC82 ZNF345 CEP135 TSPAN17 C12orf56 POLR2G GTF3C5 CCL20 DOCK4 GPS1 PIDD1 GRB10 PROSER3 CDK16 DIAPH1 LRIG2 ANKRD42 LAMTOR3 TESK2 NBPF9 CYB561D1 SLC2A8 CRYBG3 TMEM126B ELF4 SEC16A ALDH16A1 IL15 LATS1 BUD23 ARVCF ABI3BP EOLA1 USP13 ADAM23 TPP2 DSN1 EZH2 PINX1 PEA15 TOR1AIP1 TBCEL ATP11B GON4L COL13A1 UFC1 RRAS2 VPS13D PHF14 RTN4 DNHD1 TSNARE1 U2AF1L4 SETX PHYHD1 NBPF15 LPIN1 EVA1B PTPRB TFRC QTMAN NAE1 SLC66A2 RFWD3 SETDB2 SLC25A42 PPIL3 DYNC1I1 MROH8 MALL DCAF10 LMBR1L TMEM141 VRK3 ALX1 ALDH3A2 MSL3 RC3H2 ZNG1B ATP5PO ZDHHC11 HCLS1 ANKRD10 MLXIP MRTFB STAT6 GIT2 ARHGEF7 KIF9 WWP2 TMEM120A TUBB6 CUEDC1 SNX17 SCLT1 THOC5 MAMDC4 NFAT5 DYM ZNF613 TSC22D2 SGK3 TCTN2 TET3 MYEOV KANSL3 ARHGAP5 DYNC2H1 ROGDI CCDC169 RAD9A GSDMB ZBTB7B JTB FER MTMR6 RALGAPB PRDM11 CTC1 BEND7 TADA2A CENPH PALB2 SLC7A6 PLCB4 ADAM15 PGAP3 ATP10D TMEM234 SAMD4A ZNF618 OAT BANP MED8 KIF14 TNNT1 AK4 DDO GFPT2 ADAMTSL5 TRAIP MEGF8 EIF4A1 SPHK2 PLA2G4C TLK2 FBLIM1 SGTB SERGEF HDAC10 TARBP1 PITPNM2 PORCN PTGES3L-AARSD1 ADGRB2 FKBP1B HEXA CYRIA CAPN15 SP140 RCHY1 NUBP2 SLCO1A2 UBQLN1 KBTBD2 ACVR2A DTNB ARPC1B TCF4 SPIN1 DDX60L ZMYM3 POLI EFHC1 AFDN RAD51AP1 PICALM PRKAG1 LRR1 ZNF473 MYLIP ZNF148 TENT2 TRMT11 AFF1 TRPS1 THAP6 ANKS3 KIF13B REX1BD EIF3I ANXA2 PMF1 FNBP1 RNMT FST FRMD4A DET1 WDR41 RPTOR ATG7 B4GALT4 NPIPB5 NBPF26 HAGHL ZDHHC12 ZNF33A SLC22A5 NTAQ1 DCLRE1C TCFL5 CAMTA2 SIRT6 JKAMP TUBA1B CCDC78 SLC35B1 MROH1 TTC39B TCEAL4 ZDHHC4 FUS NDUFS8 LMBRD1 TROAP NAP1L1 VPS9D1 SPAG5 MTFR1L PNPLA2 DHRS2 PRPF40B RAD21L1 ADIPOR2 TUBGCP6 MEIG1 POLR1C NME3 FKBP7 URB2 AREL1 DTX3 TMEM231 SORBS3 ZNF653 EEF1AKMT1 GAA POLQ CCDC122 PEX1 PLEKHH3 CFAP251 ODAD2 TGDS EXD2 CENATAC CD59 LARP7 HSD3B7 ZNF417 DENND3 CTDSP2 FAM149A FIRRM DTX2 SLC25A26 VEPH1 NCAPG2 ZNF711 PHF5A MTMR11 LRCH4 IFT80 UNKL TTC33 DENND5B CACNB3 ZNF274 RIC1 PPA2 TPM3 NUMB DMPK KLC1 ZFYVE19 AGPAT4 CKB ENOSF1 GPS2 PRKAR1A KLHL8 RANBP3 XRN1 TMTC2 COQ8A RPL10A KLRC2 FKBP1A DIAPH3 BCAT2 RAD23A DLG1 BTAF1 ASAH1 QPRT PNKP FAAP20 GSE1 UNC13D ZBTB8A PGAP2 MEAK7 POLDIP3 PLEKHA2 CEBPZOS PSD4 DDX3X XPOT ZNF426 PYROXD2 DGCR8 IL11RA CAD PDE8A ZNF880 MCRIP2 BOD1L1 POT1 FANCI CDK4 NPHP1 PANK2 PRR12 BOK PALM2AKAP2 SLC22A15 SPACA6 DCAF16 SLC8A1 ZNF607 COPZ2 UPP1 ZNF133 GANAB SECISBP2 PPP1R16A SLC25A22 KRABD5 MDM2 KATNA1 POLG ASAH2B G2E3 ACAD10 NAP1L4 NLRX1 BAZ2B ENDOV RALGAPA1 FGF5 TMEM131L ANO6 ZMYM6 SMC6 L3MBTL1 PRIMPOL MALT1 PTPA ZNF652 ICE2 EPB41L1 CEP57L1 DPCD GIPC1 LRRC71 PLAC8 MPPE1 CCNE1 PHF11 ZSCAN5A CSRNP2 SEPTIN6 TCEAL9 THOC1 TCP11L2 RBFOX2 FOXP4 CD99 AKAP8L ARHGAP26 ZC2HC1A GPR137 CBX7 TRIM7 ANKRD28 TTLL3 TDRD3 AMT SH3BP5L TTC31 SEC24B MICALL2 SNPH TLE1 DEPDC4 NGLY1 MAP2K4 RNF17 ANTXR2 CHID1 TSPAN4 ANTKMT ZFPL1 SCN5A KDM4B SPAG1 CAPN7 NCBP2 MRPS28 PLA2G6 PGM3 CANT1 MND1 CTNNA1 CBFA2T2 COPS3 SYTL3 RTKN2 ZNF180 TNRC6C DHCR24 WDR13 AGO4 SLC38A6 ADAMTS6 FOXRED1 RHNO1 HDAC5 PPP1R21 COQ9 GALT ZNF678 AOX1 FRYL DMTN DDX51 FLAD1 MYADM MAP9 WDR27 HPF1 MSANTD3 WBP1 TEPSIN NRGN USP4 MATR3 YWHAE RNF121 ZNF160 SPG11 NEK3 AFG1L CYB5R5 DNAL1 ADK MAPK6 MIB2 ZNF331 HELZ2 TTPAL KCTD17 GEMIN8 SLC29A1 RAB22A NEDD4L SEPSECS CALM2 ZNF518A MAP4K2 KIF21A TNIP3 PHLDB1 MR1 REPS1 MECP2 FCRLB OCIAD1 RFC5 FAM219B MT1X KCNK2 TMEM135 SACK1A SLC68A1 CHN1 CD46 INTS9 MRNIP ATP5MG SUPT7L ZDHHC7 ZNF569 UFD1 SHKBP1 ACACB KANSL2 HNRNPA2B1 GXYLT2 LRRFIP2 RMP64 SPECC1L PLEKHA5 ATP5F1C LIMS2 RAD54L BRIP1 CLCF1 NIPAL1 CDK5RAP3 NBPF1 L2HGDH RXYLT1 MIMS1 AUP1 GRHPR PROS1 RABL2B DUS3L CYBC1 TLR4 TSPAN1 RNF135 TRIM34 PPFIBP1 TANC2 BTN3A2 FBRS MTURN ZFAND2B DCAKD LRRC8D ITPRID2 RFFL TASP1 CDKL3 DCBLD1 GLRB MIGA2 DRAM1 PDIK1L RPS6KB2 SREBF1 RPL13A STX16 METTL2B SDK1 RHOT2 DYRK1A C2CD5 INTS3 METTL22 PRPF38B SF3B1 DRG2 PLEKHN1 TSLIG1 RPS2 CTDSPL2 SYVN1 ACCS CFAP44 PAK4 TARBP2 UGGT2 ETV1 RAB14 TRIM66 LCLAT1 TPCN2 WDR20 NFKB1 EYA3 HARS1 TOP1MT TPT1 SH3TC2 RPS3 RLF FBXW2 BSDC1 SIM2 TCEA1 USP30 DDX42 PNPLA6 MYCBP2 CFAP54 FANCE UBAP2 UBE2J2 SDHAF3 NPRL2 CLTCL1 EVA1C UBE2Q2 JMJD8 MED24 ENTREP1 SLC25A29 FKTN GPER1 NOD1 CNNM2 CXXC1 SLC25A40 ABHD18 GOLGB1 TTC3 EIF3E PTGES2 ANKMY1 VPS13B SH3YL1 ZNF814 ZNF3 TRDMT1 DCXR MSTO1 MIIP ARMCX5-GPRASP2 USP49 ZFP69B ADCY6 PLD3 NPTN ANO10 KATNB1 USP3 RALGPS2 ZNF662 BMP2K CHKA IGFN1 GK MBD6 MTHFSD KIZ GTF2H1 ABCC10 MRPS22 PRKCA WDR54 TP53BP1 SPIN3 DNAJC19 ING3 PTPN22 SYNE1 BKGD TMEM87B SCARF2 GNPDA1 IFT88 SPNS1 DDX5 ST6GALNAC6 RABL6 OSBPL6 ALG1 CUX1 CCDC88C EVI5 POLE SLC12A9 DEMA1 MAPK13 APBA3 ZNF654 ZNF34 EPB41 FCSK TPK1 BOC PACSIN3 PKD1L2 ZNF611 NOL10 MRPL30 RNF170 EML3 SCAP MLLT10 GIGYF2 LPCAT1 USP28 NR1H3 NOSIP MCTP1 TMEM134 LOC102724594 GINS1 CASD1 BDH2 LTBP2 TAB2 IFI27 ABTB1 AAMDC LARP1B SUCO KCTD18 YJU2B LRRC46 LDAH ATP13A1 MYEF2 ERO1A DHRS3 RPL15 MTCL1 IMPA1 LOXL2 HIBCH CERT1 CC2D2A YIPF2 STIM1 XRRA1 FAM110A IFI44L WASHC3 NSUN2 SLC35D2 PMF1-BGLAP ZNF559 MYLK RASEF ARPC4 DVL3 DICER1 COQ10A IKBIP DGUOK NCOA7 RNF220 ZSCAN32 ARAP3 HDAC6 WDR73 DDHD1 SYNRG TOPBP1 CIZ1 LAT2 PLXNA2 PDE10A EBPL VRK2 ZNF845 MBD5 CUL7 PXMP2 NBAS ZNF354B CDADC1 NUP62CL FBXL12 PMM1 TSC2 CNN2 OSGEPL1 CENPN TMEM205 DDAH1 CHSY1 THAP12 NECAP1 RPS6KA4 ADGRL2 FANCL SLC35B3 SCAF8 RAD52 TYW1B STK36 AMOTL2 MMS22L ACVRL1 SYNE3 RPS15 DNAAF11 COPS6 MAP3K9 HEXD FIZ1 C18orf54 PSTPIP2 RTEL1 CARD19 SVIP NLRC5 RITA1 ZNG1F SLC35D4 OCRL ZNF714 RABEPK TMEM107 GABARAPL1 QTGAL GPR108 MYL5 KIAA0586 ZNF532 CYRIB CPLANE1 MORF4L1 TARDBP MARK1 MTO1 PDCD6IP BDNF WIPF1 RUBCN SRRM1 TAX1BP1 BNC2 KMT5A SPAST BECN1 TMEM106C RPS19 TMEM62 QARS1 F3 HECTD4 ALPK1 RELCH PABPC1L DNAI4 MORN4 PRMT2 RFX2 DUS2 COX11 SLC37A3 ZMYM5 GPSM2 EML6 IFTAP ODF2 OTUD5 OCEL1 FCF1 FAP ATRX ZSCAN25 TMEM260 SMURF1 AP3M1 ARHGEF11 PCK2 PPIA PTPRA ZNF250 TARS2 MACROH2A1 KMT2A PCNX2 CSNK2A1 PPP4R3A MAST4 CDAN1 ZCCHC8 ZNF527 DENND10 MMP19 ZNF502 EXT2 ZNF852 MAP3K7CL MRPL48 KRABD4 ANAPC4 CARS2 GABPB2 NPHP3 FKRP PITPNM1 FRMD5 NAPB CCDC150 MYH15 SERPINB6 VPS13A MCM10 XPO1 KAT6B TWNK HOOK2 CRACR2B CYP2R1
Column: 41467_2022_34042_MOESM6_ESM.xlsx-105_AS_genes_rMATS_Sp_MISO-Unnamed_1
Caption: In order to identify functional target candidates involved in ovarian cancer progression, we integrated BUD**3**  Supplementary Data 3

Genes (188): NARF TBC1D17 GPALPP1 HARS1 RNF115 ZNRD2 SMAGP ARHGAP24 ZC3H7A MINPP1 ARMCX3 CPEB1 CDKN2AIP ULK3 KLC4 ZNF23 C19orf25 EARS2 CYB561 BACC1 MIA2 LENG8 TMEM243 TTC9C POLR2J2 PIK3R3 MTMR1 RPP30 RBM6 RBM19 SGSM3 NUDT16 SNAPC2 KLF6 SLC39A13 ENO2 RUNX1 RNASEH2C ENTPD5 PHTF1 COMT DDX31 FBXO7 PIAS3 JHY CUL5 LUC7L SNAP47 FAM174C PDCD2 UQCR11 BET1L NR2F2 LPXN KIN RBM4B CENPP MTURN ENOX2 PRDM1 UBE3B CLEC16A MYNN CARD19 NPIPB4 LRRC1 RAB5IF ORAI3 CAST RNF6 ARSK HMGA2 RARG TCEAL9 CAPG SYNPO ANKRD29 EDC3 FEZ1 PKIG DST PSPC1 STAT5A ZNF707 NUDT7 HENMT1 ENY2 GET1 TEX30 TRIOBP POLR1D PTPA ATP5F1C HMGXB4 OXCT1 THAP7 TUBB3 KDM2A HTATIP2 TDRD7 IQCJ-SCHIP1 NIPAL3 RXYLT1 CCDC91 DPP9 FAM32A DIDO1 CUL1 KLHL21 CYB561A3 ATF5 S100A1 GCAT NPIPA5 AZI2 TUBGCP4 CALD1 GPATCH2 UBE2F FAAP100 ERLIN1 RADX BICD2 MAF1 GTF2IRD2 TRAK1 UBE2D4 AIG1 PTGR1 NCKIPSD TMED7-TICAM2 FBXL18 JMJD7 USP45 RBM5 P2RX5 C19orf12 BCAR3 NECTIN3 GTF2H2C STXBP4 CPVL SRC NRP2 PIGP ZNF347 KANK1 FAM13A SET CHMP4A AP3D1 ASB7 SMOX ATPSCKMT KLHL7 MFSD11 PTAR1 BLOC1S2 CCDC15 CEP152 USB1 PTPN13 SYBU VMA22 CAMK2D DBN1 INTS6 SLC39A8 ENGASE ZBTB25 PIGX XPO7 RWDD2A SAFB2 ZNF101 RAD51B ZNF766 TMEM131L PEX13 BTRC JADE2 ACOT7 EMC9 ZCCHC10 LSM5 TM2D2 MRPL4 LMNA
Column: 41467_2022_34042_MOESM6_ESM.xlsx-105_AS_genes_rMATS_Sp_MISO-Unnamed_2
Caption: In order to identify functional target candidates involved in ovarian cancer progression, we integrated BUD**3**  Supplementary Data 3

Genes (432): MRRF SAT1 HYI TRERF1 BTN3A3 PLAGL1 SAXO6 PBRM1 ZNF827 METTL6 SPECC1 ZSCAN21 APH1A METTL8 RAD1 POLL RNF167 NXF1 NSUN5 KCTD21 ATG4D AHDC1 ZNF266 DNMT3B MRPL43 TRA2A CHTF18 PPP2R5C ZNF286A ACAA1 NAB1 TMEM94 ZNF410 RSRP1 APEH SFXN5 TBC1D5 TRPT1 EVA1A SLC25A23 NAB2 PCBP2 NADSYN1 FBXW5 EIF4G1 CEP78 PACRGL TMEM33 DNAJC2 SIN3B CEP164 NIPA2 NAT9 ANK1 KRT8 ATXN2L ALG13 STK40 FGF1 MTERF4 CD44 SLC25A17 ARID4B ACP1 KDM6A LETMD1 SLC38A9 BMAL1 KLHDC4 RNASEH2B IP6K2 BPTF ANXA11 CDK5RAP2 RACGAP1 NSD1 PCSK7 RAP1B OSBPL10 MARK3 NBPF8 PDCD10 PAX6 SCN8A DIP2A TRAPPC6B RPS15A MBD1 ZNF561 PLCD4 AASS CENPT ZBTB49 CCDC9B LRRC42 TFE3 ARMC6 ZNF302 ZNF35 NBPF20 NEURL4 CEP170 SART3 USF2 MANBAL MTMR3 ERCC6L2 NAA60 DMWD CFAP298 STAU2 TNK2 YIPF1 ZNF263 CAPS2 ASCC2 EP400 TVP23C-CDRT4 CHD2 RNF138 KRI1 NFATC4 PPP6R3 CERS4 CNOT2 EHMT1 NBPF12 SLFN12 BTN3A1 OSBPL9 HDAC7 SNX14 CSTPP1 TBC1D7 SBNO1 CCNL2 RASAL2 KIFC3 CTSL PREPL AURKA SPAG4 TINAGL1 DAG1 ARHGEF9 PAM NHLRC3 SUGP1 SS18 SYNM ADARB1 SCRIB ZNF655 SAP30L STARD3NL IMMT CCNK TAF1 SOD2 RPP38 TNIP1 NEIL2 ZNF772 ANP32E ZSCAN9 WNK1 RGMB N4BP2L2 ETV4 SEC31A TDRKH ZNF197 CABYR GLCE NSMCE1 TMTC4 PXN IPO4 SPATA13 DPH5 SYTL2 PISD IMPDH2 FNDC4 TUG1 DPY19L4 ZNF227 CPNE1 TMEM39B TKFC ITGB1 MICAL1 ATG16L2 RWDD1 SPATA18 ROBO3 PML ZMIZ2 CELF1 PVR BCS1L MTA1 IL24 LRRC23 PLSCR3 VPS28 ANKRD11 KIAA1191 ECHDC2 GGCX ZNF211 CNOT1 RNF146 NSD2 CLDN12 TTC23 DENND5A LRCH3 ZNF236 LPP AGAP3 CSNK1G3 MCM9 USP54 CDC14B HNRNPR NT5C2 MATCAP1 PFDN5 ENTPD6 NUP54 CDC42SE1 ST7L PPFIA1 TSEN15 YPEL5 TXNRD2 RABGEF1 R3HDM1 BCL9 NCOR2 YAP1 TOP6BL CREBZF USP8 ZSCAN26 POGZ LYRM1 GUSB RPL17 HACL1 CS SETMAR ERBIN VPS8 CLDND1 PHB2 HNRNPH1 GNL2 CEP95 SLU7 VPS29 MARS1 TRAPPC2L FBXL6 LMO7 STUB1 ZNF195 CCP110 MFSD8 HMGN1 MBNL2 ARL13B P4HA1 ARL4A KCTD9 MLH1 OGFOD2 METTL4 DPAGT1 ERI3 FAR2 AP1G2 REPIN1 INTS8 ZNF598 D2HGDH CSF2RA NCOR1 SPATS2 SLC43A3 SLC25A44 ADGRG1 PXK ZNF140 SMC4 EIF2B5 LONRF3 PTER PAN2 USP21 BSCL2 CDK10 PPP3CB WDR53 ANKLE2 CLK3 MTRF1 PIGT FASTKD1 UBXN2B PSME2 DROSHA CARD8 TMBIM6 CCDC90B RPGR IL17RE RRP8 RPAIN LLGL1 MEN1 SUOX ST3GAL2 ZNF202 GPR162 SETD4 ABCC1 STAT2 PEAK1 ABCD4 KATNIP MGA DPP8 CCM2 LARP4 TMEM218 C11orf68 TAMM41 CAP1 APEX1 TCF3 CIC ZFAND6 AASDH ARHGAP12 TRIM41 TCOF1 BTBD19 IFI16 UBR3 EOGT EXOG DNMT3A TOLLIP MTMR14 SGSM2 UBE2D3 POLK RUSC1 FNBP4 TRPC1 SFI1 SUPT20H ZNF692 RNF38 HTRA2 FAT1 DCAF11 UBXN11 ATP5MK WDR90 CPSF7 MVK ATP5MC1 SP110 RPRD1B ALKBH8 IFI35 NAT1 ZNF232 SGO1 ZBTB17 DGKA ACSL3 ZC3H11A ATG4B FLOT2 RHOT1 U2AF1 RANBP10 GATAD2A GNE CUL9 SLC35A3 TET2 CCDC18 STK25 IKBKB ACAD9 MBNL1 DZIP1L EEF1D TMBIM1 CCNT2 GTF3C2 DPM1 SEC31B RAD51C RAB5IF XPNPEP3 PIKFYVE FAM135A CYP20A1 ZBED11 ING4 RAP1GDS1 FBXW11 STING1 NEK6 ZFYVE27 GCOM1 CCDC186 IFI27L1 NUP88 WARS1 TLE4 IMMP1L METTL26 ST7 MTF2 DDX41
Column: 41467_2022_34042_MOESM6_ESM.xlsx-105_AS_genes_rMATS_Sp_MISO-Unnamed_3
Caption: In order to identify functional target candidates involved in ovarian cancer progression, we integrated BUD**3**  Supplementary Data 3

Genes (31): TRAPPC3 BABAM1 TM4SF19 SLC25A10 PQBP1 ATL2 TRIM13 NTMT1 HOXD8 ALG3 YDJC RAB24 TOP3B ARMC10 UBAP2L MAP4K4 FAM111A OGG1 NLRP3 BCKDHB CCDC88A PUS7 PDE4DIP LCMT1 CMTM7 STYXL1 AEBP2 NBPF11 RAPGEF3 CHEK1 IRF3
Column: 41467_2022_34042_MOESM6_ESM.xlsx-105_AS_genes_rMATS_Sp_MISO-Unnamed_4
Caption: In order to identify functional target candidates involved in ovarian cancer progression, we integrated BUD**3**  Supplementary Data 3

Genes (171): BTBD10 ZNF821 ERC1 COA1 HARS2 MCM8 MRPL11 CSAD RNF111 CCDC66 DEF8 METTL21A TCEAL8 NEXN RNF217 RAPH1 ZNF544 NOP2 KCNG1 MLX SEC11A RIF1 BBS1 KCNMA1 KIF2A EIF4E2 MTCH1 DOK4 SCML1 PIGG TTLL5 ARIH2 USP33 CDK11A TUBE1 DSTYK SMARCA2 GPBP1 KIF23 ZNF721 TBCK RFX8 FADS3 NRG1 STRN3 RCOR3 TRIM16 ZXDC ZDHHC17 PDLIM2 AXL ZFX TP53INP1 ARMC8 ARFIP1 EIF5A HDAC11 CCNT1 NSMF MANBA ZRANB2 ST3GAL3 PTS SUGT1 CHTF8 TNRC6A METTL25B ENO3 RANGAP1 SHMT2 RREB1 GLS EIF4A2 DPH3 SMG7 SSH2 PPP3CC ANKRD12 KDM4C TCF7 ERCC1 ZNF185 SEC24C PUF60 RIC8B HRAS ISOC2 IL31RA MDM4 GSN STRADA EYA4 RAI14 BBS9 DMD TNFSF12 MRPL9 ZNF621 PABIR2 ZNF584 SETD5 BBC3 TMEM254 SLAIN2 TAPBPL CARD16 ARID1B DHX30 PLD2 TTLL1 BAG4 TRIP12 PPM1A PWWP2A ELMOD3 TRMT1 SNX11 ADD1 FN1 ICMT RAD51D DNM1L CES2 SLC35G1 AK2 DHPS RNF213 GTF3C1 PAK1 RBPJ ZNF512 BTN2A1 TNIK ZNF280D HNRNPM NKTR KTN1 VIPAS39 RNF41 XBP1 OARD1 PSRC1 DEDD TMEM41B PKMYT1 ZNF44 MYL6 POLM TERF1 ZNF438 HNRNPC ZNF300 SRSF5 RPS24 ZBTB35 SLC26A6 CENPK POLR2J3 CIRBP PRDM8 PDE4A BRCA1 IRF7 MORF4L2 DCUN1D4 POU2F2 SNUPN TSFM AP3M2 UROS AP4B1
Column: 41467_2022_34042_MOESM6_ESM.xlsx-105_AS_genes_rMATS_Sp_MISO-Unnamed_5
Caption: In order to identify functional target candidates involved in ovarian cancer progression, we integrated BUD**3**  Supplementary Data 3

Genes (105): PCM1 TANK ARSA SLX9 PGS1 ORMDL1 CLK1 ARL16 PTBP2 PIGO QKI FAM193B FAM204A POMT1 C14orf93 LRP8 ALS2CL MFF SLMAP PTPN21 WSB1 TAF1D CBY1 PEX5 PKP4 PILRB MRPL55 DCAF8 ACIN1 CAMTA1 HDLBP MGRN1 CSF3 NDUFAF7 PNISR ZMYND8 SCML2 ITGB1BP1 HCFC1R1 SLC3A2 SIGIRR BCL2L12 COL12A1 TGFBR3 ADPRM RBM39 GLYCTK POFUT2 ZNG1E CLINT1 ATF2 ZSWIM8 UPF3A TAF6 CLK4 ECT2 CHEK2 MTMR2 DCTD TMEM170A EXO1 NUP62 C5orf22 HNRNPLL CTNNB1 VAMP1 DCAF6 RBCK1 INPP5B BCAS3 EXOC7 FGFR1 ME3 ANAPC11 CAPRIN2 STK16 CTBP2 SLC50A1 SENP6 EIF3B VCF2 TMUB2 CCNL1 BMP1 ARMCX2 TUFT1 PTK2 TCF7L2 IRAK1 TCAIM EED PFKM NUDT22 PARD3 CRYZ RBM23 SCMH1 CREM P4HA2 YIF1A BAX CALU MOK NME6 SNCAIP
Column: 41467_2022_34042_MOESM6_ESM.xlsx-105_AS_genes_rMATS_Sp_MISO-Unnamed_6
Caption: In order to identify functional target candidates involved in ovarian cancer progression, we integrated BUD**3**  Supplementary Data 3

Genes (1731): TMEM219 AMPD2 NF2 TRAF2 LIMK2 PTMS PRKCSH IGFBP4 FAM219A APMAP GPS1 ARHGEF10L KCNK4 STARD3 CEBPB PITPNM1 ZBTB7B NECAP2 TAX1BP3 FBXW9 ACOT8 NFATC4 ZC3H3 CLEC11A RPLP0 RNF31 NAT14 MC1R CNOT3 RTL10 NRBP2 TNK2 RHBDD3 AKT2 NECAB3 MEPCE AP5Z1 VASN PDAP1 GRIPAP1 LENG8 CDH24 CDKN2D JOSD2 OCIAD2 RALGDS PLEKHH3 NOL3 IL17RC ASPSCR1 EGR1 EIF4E2 GSDMB RPL27 SUV39H1 RPS11 PDHA1 MYO1C CD82 HDAC3 DEF6 THRSP GPX4 PRADC1 COASY C1orf159 POMZP3 GIPC1 ISYNA1 FLOT1 SREBF2 ANAPC2 FPGS NPRL2 HMBS RAC3 COX6B1 INO80E CTSK SLC25A27 KPTN PTPN23 GCHFR NELFA NCS1 LTBR PPP1R26 PFDN5 RPS6KB2 RAD23A NISCH AXIN1 ZNF133 ZNF764 KIFC3 ATP6V0C C1orf115 ARRDC1 PLEKHJ1 CDK10 OR52B2 REXO1 TNIP1 DUS3L SH3TC1 ST6GALNAC4 SCRN2 RPS6KA4 AP2S1 RAB11FIP5 LEMD2 CABP7 INTS1 TRIM8 NICOL1 TBL3 GTF3C1 CLDN15 NICN1 LY6G5B RPUSD1 OPLAH LDOC1 CHST2 STRN4 GOLGA2 SARDH SGTA DELE1 PCDHB15 RPL18 FBLIM1 BANP MST1 POLM PIEZO1 ACIN1 PAFAH1B3 NAPA SPRR2G SLC66A2 ARHGEF18 TTC36 KCNE5 GPX1 MAN2C1 SGSM2 HNRNPDL DOCK6 ADGRL1 TRIM3 PORCN PYCARD RANBP10 KDM6B SSU72 TP53I13 BIN3 PPP1R16A SQSTM1 TMEM89 POLR2J RPL29 MAP3K6 PLXNB3 IER5L TRIP10 TAS2R41 PKN3 IDUA TRADD MRNIP AP1M1 RELT MZT2A SBF1 BRMS1 PPP6R2 TMEM259 RGL2 ARID5A STK11IP FAM50A PDXK TRIM11 RGS10 RNASEH2C TECPR1 C16orf86 TIMM13 PLCD3 CDK16 UCN LSM7 GGA3 DEF8 OVGP1 DAGLB TEX13B PANK4 UBA7 SSH3 TICAM1 RPLP2 APEH LMBR1L TOMM40 CCDC142 CAMK1 GDI1 SPAG4 FIS1 HMGN1 YARS1 EPN1 TLE5 NDUFB8 CD37 CXXC1 FOS LTB4R AARSD1 FZR1 RAB15 TMEM204 ASIC3 PMPCA KDM5C MIIP SAT1 NR0B2 FBRSL1 BRD3OS CIRBP ABCF1 PLK3 DRG2 PPP6R1 TAF6 GTF2IRD1 CUEDC2 MYO18A AGO2 WHRN AHDC1 IGFALS UBTD1 DGKD FCGRT MRPL12 BCAT2 ABCA7 PRPF31 TWF2 FHOD1 MROH1 CXCL2 ENTR1 CHFR MAP2K3 XYLT2 ATOH1 DDX39A ANG SPRN DOK1 TMEM201 PPP1R13L GPAA1 IL11 H1-10 COMMD5 RBM6 COX5B PYGB ZFTRAF1 CEP131 RSAD1 PET117 MAEA IRF7 IP6K2 TMEM240 EPS8L2 SYDE1 TANGO2 H1-4 RPS9 MCM3AP ADRA2C CLN8 CYBA MSS51 BUD31 APBA3 HMG20B PNMA1 C1orf174 NRSN2 NAGS MVD CYB5R3 URM1 GIGYF1 MICA RPL30 PALD1 FAM20C ALG12 RPL37 PCDHGA7 FAM120AOS NAT9 PAQR7 TPRA1 SUPT5H LHFPL1 TRMT61B CYBC1 P3H4 RNF44 LURAP1 OR2T8 SIN3B RANGRF INPP5J PUF60 TEF NCBP2AS2 GRK2 ZBTB48 HOXD1 ARFGAP1 CCDC22 SDF4 STAT6 AKR7A2 LRRC8E SPDYE2 VARS1 GPR3 MTA3 GNA15 CNTNAP1 SCAMP4 RAVER1 MTG2 RHOT2 ZNF276 ST6GALNAC6 MUS81 PIDD1 PIGG KLHL36 CARD10 NACC1 SLC35H1 RNPEPL1 PCED1A VEGFB GOLGA8N GSTT2 BOD1 OR7G3 TSC2 ARRB2 EXOC7 MRPL14 ZBTB47 YPEL3 PEX14 ADAMTSL4 ZNF420 BSDC1 AEBP1 ASPHD2 CARS1 PPAN INTS11 MAP3K11 ZDHHC18 DDT PVRIG LTBP3 CHRNE MPV17L2 HEXD BAP1 DAPK3 PIP4P1 TEDC1 MAP1S NOXA1 STK25 LMAN2 ZMYM3 AP2A2 ZNF335 SNAPC4 PRKD2 TMEM222 ALYREF RAI1 ANGPTL8 YDJC HOXB2 FLAD1 HMCES FHIP1B PLXND1 TIE1 NAXD PLBD2 SNED1 ERCC2 KCNN4 PYCR2 P2RX5 MAVS FBXO41 ALDH16A1 PROSER3 PLPPR2 TRPV2 DNMT3A B4GALT7 UBC CTDSP1 COX4I1 IMPDH1 PIN1 PLA2G4B DNM1 XAB2 UNC119 NOC4L LY6G6D YIF1B SENP3 UVSSA ACAD10 SLC39A1 MRPL28 PPP4C GUK1 OTUD3 SEPHS2 POLR2H PDLIM4 GRINA CTSD SRRM5 PLIN3 MFAP2 SRSF6 RELA NOP14 CRELD2 UBA52 DXO ASB6 PHF13 ZNF76 CBARP SLC16A5 TMEM250 COL6A2 TUBG1 TSPAN4 PRR12 EDC4 CLPTM1 YJU2 SPTAN1 PFDN2 POFUT2 ADAMTS10 DVL3 THAP11 RPS27 NDUFA3 BCAP31 RASA3 FADS3 MYRF CARD19 MARS1 TMEM120B GRWD1 POLR2E SNRPN PABPN1 QTRT1 TEAD3 PRR14 ANKS3 SERF2 GIT1 VASP SCART1 IQSEC1 LLGL1 PKDCC SLC4A3 RPL27A ANKRD52 TXNL4A EHBP1L1 PHLDA2 ULBP2 ZNF444 SLC25A22 CTTN MRPL54 TADA3 SERTAD3 ARPC4 SGSH TCIRG1 MEN1 ZNF414 TKT SLC2A4RG ANKRD13D FKBP8 MED25 DVL1 RPS18 CAVIN1 ZNF787 SLC26A6 TCF25 MAMDC4 GATD3 MICOS13 AGAP2 MCRIP2 RAB11FIP3 WDTC1 ZSWIM8 EIF6 RALY SLC50A1 AMH TCF3 PLEKHM2 OSBPL7 RPP25L ZNF212 CCS EOLA1 DNASE1L2 HMOX2 UBALD1 ZNF524 MAFG FOXD4 MAP3K12 PC ISG15 NDOR1 LRRC14 MYPOP TAOK2 PIAS4 CHRNA10 PRKACA SLC7A5 CCDC9B SHANK3 SIDT2 PGLS SYNGR2 PHETA1 DMWD AKR7L CLASRP OAZ1 PYGO2 ZBTB45 PHKG2 NUTM2E PPP1R14B SH3GLB2 GAS6 GNPTG ABHD16B TRAPPC14 KIFC2 PWWP2B SLC75A1 DCAF11 NOSIP RPS21 MAP2K7 FTH1 BCL2L2-PABPN1 PPP1R27 ARAP1 CFAP20 CFAP410 PLSCR3 CHCHD2 PRICKLE3 FYRD1 SLC45A3 DNASE1L1 SLC35E2B TMEM115 CAPN10 RAB40C MAP7D1 MPST UBE2J2 RAB24 PRR22 PPM1M UBXN11 TSPYL2 MAPK8IP3 SIRT6 BRD1 HSBP1L1 CHPF DCTD CCDC137 GPSM3 BAG6 SERTAD1 CPLX1 LAMTOR2 KIF7 CPTP RCE1 TMEM184B XPC NUDC WRNIP1 BRSK1 CBLL2 E4F1 UNC93B1 EXOSC6 VAV2 FOXO4 TIPE1 PDRG1 RPL23 MBD3L1 PBX2 DLGAP4 HIRA E2F4 RPL11 LZTR1 FAAP100 PRRC2A MMP21 DDX49 AGTRAP OR8B8 ING5 ZNF581 EML3 PKIG TMEM175 SMUG1 SELENOH TMUB1 NUDT16L1 TMEM52 PHKA2 CROCC SNRNP70 NT5C MIEF2 CCDC78 CC2D1A POLR2L IGFN1 MAP2K2 EFNB1 DTX2 RPS24 CAPN3 HNRNPA2B1 MRAP PCIF1 CTIF MATCAP1 PTK7 SH3GL1 POLDIP3 WDR24 ARHGEF17 LTBP4 IRAK1 SEMA3B SLC25A1 UNKL RPTOR RSRP1 POLL PBXIP1 KLHDC4 JUND BTBD2 LSMEM1 HCFC1 VPS37C ADAM15 CDK9 CARM1 GRK5 MYH7B PPIL2 MTHFS FCHSD1 PLXNB2 MELTF STK10 MAP3K14 LDB1 TNFRSF25 PRPSAP1 JTB METTL25B CHD3 PIP5K1C NCDN ZFP36 UCKL1 AURKAIP1 TNRC18 ACCS RNASEK PHRF1 ALS2CL IRF3 RPL36AL RNF123 UQCRFS1 TAFAZZIN CCDC124 DDA1 ELL RFNG GPKOW TRMT2A RECQL4 HMGCL TSR3 SCRIB FTL FADD CD320 DNM2 ARAP3 SRRT RPS29 ZBTB17 GGT1 HARS2 RRP7A MIER2 BRAT1 RBCK1 PGA3 MICAL1 TNFRSF12A SYTL1 PTGES2 C4A OR52I2 OSCAR CHAD UNC45A MAF1 MCRIP1 ENTPD6 PLEC DPP7 C10orf62 OTUB1 STUB1 PDE4A PITX1 TYK2 IER3 JMJD7-PLA2G4B GNAI2 TTC23 KRABD3 TSC22D4 SMG5 R3HCC1 ADCY6 RPL24 B4GALT3 CYTH2 TNFSF9 SACK1G OGFR RNF215 GOLGA8A CCDC57 LIME1 PRR15L SMO KRTCAP2 TPCN2 CSNK1E STX1B TMEM225B CAPN1 NLGN2 MAPK12 SLX9 ILRUN FBXW5 MGRN1 MMP23B LRPAP1 GATD1 DIP2A CENPT GCDH PCBP1 DPP9 EEF1D ZNF3 EMC10 EDF1 CSPG4 ULK1 CSNK1G2 SPATA20 BACC1 EOLA2 SYNPO TSLIG3C PTBP1 MRPL38 AP1B1 AKAP8L SCARF2 DNAJC17 GDPD3 PDGFRB ARSA ATP5MF PINK1 RPS8 PCYT2 NOXO1 RPL28 ZNF703 SLC66A1 ANO8 NSMF TOP3B GPAT4 CCDC120 MYDGF TMUB2 TOR2A TMEM160 ZNF358 FSCN1 BCL2L12 PTDSS2 GYS1 RHOD SNAP47 URB1 MSTO1 RBP5 C1orf52 MLXIP TIMM8B LSM10 FAM234A STH USP21 MLF2 BRK1 KIF1C SLC4A2 IRF5 GLYCTK AGAP3 MRPL55 WDR90 TMEM129 REPIN1 TM7SF2 LMF2 ACP2 PQBP1 ADAMTSL5 CTSO NDUFB10 PACS2 POLG MRPL51 PEX6 TEKTIP1 TBC1D9B VCP SCARF1 AARS2 TIMM17B SIRT7 ZNF707 PPP1R35 SREBF1 SORBS3 LRWD1 SPAG7 BAIAP2 ERBB2 COX8A ZNF579 MKNK2 CCDC85C H3-4 INPP5E EIF4H CIC ZMIZ2 ZSCAN20 RNF166 TBC1D17 KAT8 CNN2 TOMM20L LRRC45 RNF113A SF3A2 HSPB1 NARF FGFBP2 CNOT12 CDKN1A RRAS MDP1 PLXNB1 MRPS26 MOAP1 PPP1CA FAM193B TBC1D13 SAFB SBNO2 ID3 OR6X1 NFE2L1 TBXA2R DLG4 CERCAM VMAC CLK3 WIZ ZNF32 ARHGAP45 UAP1L1 MRPL52 PCOLCE SLC26A11 POLRMT WDR83OS UROS LIN37 LIF PRR7 WDR81 SPNS1 CYB5R1 SHB CLCN7 FLCN HIP1R CIMIP1 TSPAN9 KLHL26 CHMP1A TNFRSF13C FAAP20 USP19 TINAGL1 INF2 KLHL17 GAK CIAO2B FUOM PRR13 DMPK TP53TG5 UBE2S PLEKHN1 ANKZF1 FLNC MAPK13 PILRB ZNF687 CC2D1B PPARD LONRF3 ARMC6 NUDT7 AKT1 TSPAN33 ADAT3 PEPD SHANK1 DNAJC4 DCTN1 RPP25 ID1 PPM1G DENND4B ZMYND19 CPSF4 HOXD4 HARS1 NDUFS7 ELP6 RABL6 LAT2 CACNB3 MICALL1 TMEM94 VPS9D1 TBKBP1 ARHGEF1 SLC38A12 FBRS SPPL2B PRKRIP1 CABIN1 MAFF DOT1L JAG2 EIF5A MAPK3 ATPAF2 TNPO2 METTL26 DGKQ EIF4A1 SGSM3 RBM17 STX1A LRFN4 LYPLA2 OSBPL5 ULK3 RAC2 GAA HPCAL1 ENGASE RPS28 THOP1 ZNF316 GLTPD2 JMJD4 AP5B1 TRIM74 AFMID DBN1 COL18A1 RPS15 PNPLA2 TONSL TMEM132A ZNF500 ERV3-1 TUBGCP6 PTOV1 CRYGS KCTD5 TPGS1 CAPN5 BAX LZTS2 NPTX2 RARA FRMD8 DGAT1 ZGPAT SURF6 CDC42EP1 OR2A42 MTCH1 AGPAT2 MBD3 TRMT61A PHF1 STX4 SURF2 GBA2 PSMB8 SLFNL1 FASN GPSM1 YJU2B SDHAF1 IVD CEP164 HELZ2 NCOR2 NFKBIE TACSTD2 ACTR1B CDK2AP1 CDC37 CHAC1 ATG4D NDUFB7 OGFOD2 HAUS5 MAP4K2 EXD3 PNPLA6 KCTD17 PEF1 RBM10 DNASE1 SLC2A11 MXD4 FKBP10 PLCB2 MOCS1 DHX37 AJM1 POMGNT1 TMED9 USF2 GRHPR KCTD13 INSM2 TMEM141 FOXP4 IFT140 UBXN6 P3H1 TAF11 S1PR2 TGFB1 SAT2 BIN1 CYB561D2 RPL41 RHPN1 STXBP2 ZNF385A NHSL3 TRPM4 SPEG FURIN HDGFL2 TBCB CTDSP2 HTR1A TSPAN15 CAPN15 ABCB8 DDX27 ALOX5 ERF SLC16A3 SNPH MIDN ERCC1 NIBAN2 MED12 APOL2 BRI3 NUDT19 HRAS BCKDHA PLEKHG3 FAM53B RNF40 UCK1 WDR18 ZHX1-C8orf76 RPL8 WDR13 SPDYE21 UBE2L6 TRPM2 DNAH1 LDHD SART1 SHISA5 DYNLT4 TRPT1 DEDD2 UQCRQ INPPL1 ECHDC3 TMEM54 WASHC1 RNF126 PGGHG ITPR3 ACSF2 OXLD1 CLTB PRPH2 PI4KA ADIG TIMM44 CPSF1 SLC27A1 SH2D5 NAA40 EXOC3 SCAND1 OR8H1 ANTKMT RNF207 GDPD5 PLXNA3 ATG2A EP400 RRBP1 GADD45GIP1 ZNF282 SSBP4 ECHS1 UBALD2 ADAMTS7 SELENOW ZNF865 CLCN6 ATXN7L2 TFPT RNF187 NR1H2 BORCS8 HSF4 CTXN1 ACADVL S100A13 CDK18 MICALL2 FAM3A LRFN3 CEP170B TRABD NCKAP5L STX11 PLEKHG4 LPIN3 MTA1 PXDC1 PKD1 DCAF15 PNKP ESRRA SNX12 WDR6 MRC2 PCBP4 NCLN AP2A1 MED15 CCAR2 MIGA2 ZNF653 TPM2 ABCD1 REEP6 IFRD2 CCNL2 RPL31 CAPG TSPO H2AX RPL35A IRF2BP1 CAMTA2 CEBPA PAXX NPDC1 AMDHD2 RING1 IDH3G HDHD3 R3HDM4 TOM1 PREB MYO9B HAGHL ATP2C2 CLK2 TRMT1 IDI2 IKBKB DNPH1 MRI1 PPDPF METRNL CRTC2 OR2A1 WRAP73 RBM19 NEURL4 TST DGKA NR2F6 FBXL15 RAB3D TTYH3 TNIP2 CITED4 HTRA2 TMEM14C APRT PAK4 GABBR1 SPINDOC TBC1D22A CACNB1 SPG7 SLC27A4 BLVRB SLC25A28 NUBP2 DNAJC5 HNRNPA0 ECSIT TFB1M BET1L AQP12B RPL7A SMIM32 MLLT1 GALE EIF3G STMN3 ASAP3 ATXN7L3 ACTR1A PLD2 SLC2A8 TNFAIP2 PPP2R5B CSNK1D PPM1F NELFB NBEAL2 KMT5C GRK6 DUS1L YBX1 LSM4 SNRPD3 SP5 PLET1 BICRA PGP STK40 MFSD12 B4GALT2 IRF9 AIMP2 BBLN HGS DHX30 TSPYL1 MARK4 NPRL3 PNPLA3 TSSC4 KLF16 RFXANK KDM4B TEPSIN ZDHHC8 RANGAP1 ANKRD9 BCAR1 KRI1 SCP2D1 MZF1 SERHL2 SNAPIN CALM3 ZNF512B POLR3H LAMB2 G6PD GMEB2 AACS PDLIM7 SPATA2L NKX2-1 GNB2 EEF2 CIB1 MAPK11 ABHD17A VPS51 BABAM1 TMEM44 H2BC5 DGCR2 CTDNEP1 USP35 SPOUT1 CTU2 ZNF728 SF3B5 MGAT4B ABCD4 CORO1B ACAA1 POMT1 GAMT MPG ANXA11 EVPLL USP20 PLCB3 H1-7 KLC2 PWWP3A RAB5IF CYB561A3 CCDC85B RHBDF1 BCAM ARHGDIA DFFB NAA38 DDX51 ABRACL ARL8A GRIN2D CRTC1 RPLP1 ZER1 MOB3A CBS FBXL6 LPAR2 MINK1 RPL36 RABEP2 TSR2 JUNB GSDMD MZT2B MOB2 ACAP3 NAA10 MTG1 BSG ARFGAP2 DPH7 DNAJB2 EHD3 SH2B1 AGRN SELENOO COPS9 OMP NME4 CBX6 PFKL KXD1 SLC12A4 ZYX LCE3A SUN2 OSBPL2 ZNF219 FAM219B ST3GAL2 TOLLIP CHPF2 WDR73 LAMA5 TJAP1 CPLANE2 PABPC1L ATG16L2 PLEKHG5 DDX5 CMPK2 ATP6V0D1 TMEM120A DUSP2 A4GALT SDC4 TMSB10 CHERP SSR4 GGA1 GNA11 VPS26B HCFC1R1 B3GAT3 USF1 CRIP2 IER2 TMEM9 SRA1 RPS16 CTNS MEGF8 OR4D5 PKN1 RPS19 CCT7 FHIP2B UBE2O TUSC2 ETNK2 GGT7 ZNF622 UBE2M BTBD19 METTL23 NT5C3B PPP1R12C LMNA WDR74 MAFK NT5DC2 DGKZ MIEN1 PILRA ZNF598 LONP1 GPR137 SMARCA4 CARD11 RAB5C SPATA25 IGF2BP2 FEM1A C19orf25 STK11 MBD6 ELOF1 FLII CFL1 RHOF RPL6 USB1 TRIR NDUFA7 PYM1 TAF1C ZC3H12A PPP1R9B PHLDB3 SNX21 SYNGR1 ARMH2 SLC29A4 ZSWIM4 TRIM56 CARD9 FASTK NFKB2 ZNF628 THAP4 NUDT22 SRSF5 TIMM23B CACTIN ADGRB2 HDAC10 COPRS SH3BP2 ZNF57 NCAPH2 MAP3K10 SEPTIN9 PMM1 KRT8 ZNF844 PFKFB3 SUGP1 ARL16 SCYL1 PHPT1 ZFYVE27 NDUFAF8 ARVCF AP1G2 SEC61B AKIRIN1 ABCC10 TRIM65 NAGLU MAPKBP1 BAK1 SMARCC2 ABTB1 GALNT2 RAB11B ATG4B IPO4 IQCC PMCH SLC2A6 TMC6 HSPG2 BIK SKIC2 PIH1D1 CCDC106 LSS PRPF3 ATP5F1D SNX8 ATAD3B FBXL19 VPS28 LRCH4 CIAO3 DECR2 BMP1 P3H3 TRAF7 EHD1 MED16 LGALS2 SLC38A10 TELO2 ITPKC SHARPIN SIPA1 RHOXF2 HGH1 GFOD2 PELP1 ABHD8 TACO1 SCAF1 MAU2 PLEKHM1 ATAD3A SHKBP1 C22orf15 CDK5RAP3 SSNA1 NCKIPSD RNF10 IP6K1 PGD RTL8C PSKH1 OR4K3 CUEDC1 NDUFV1 GPR108 SLC25A39 CDC34 QSOX2 STAT2 OR9A2 MED29 MIB2 ATP13A1 SLC33A2 ILK PCNX3 TMED4 TUBG2 EME2 RPL10A TFE3 SH3BP1 HOMER3 GLIS2 NDUFS8 ZNF786 TMEM161A GFUS TRAPPC5 PXN GNRH1 GPR162 COQ4 PPP1R37 SLC39A13 ASL ARFRP1 ARGLU1 NME3 BECN1 COPE TOM1L2 NNAT MRPL20 RELB DRAP1 RAB35 SPHK1 INAFM1 UPF1 TOR4A HSF1 GOLGA3 FCSK KIAA1191 KLHL25 MTA2 PIGQ RHOC NUDT14 NUTM2B EMD C10orf95 PUSL1 D2HGDH PET100 SLC29A2 ACADS ORMDL3 CDK11A CLUH ABCA2 MARCKSL1
Column: 41467_2022_34042_MOESM6_ESM.xlsx-2472_RIP-seq_targets-Supplementary_Data_3_Target_genes_of_BUD31
Caption: In order to identify functional target candidates involved in ovarian cancer progression, we integrated BUD**3**  Supplementary Data 3

Paper: PMC9587234 (part 2 of 3)
